Paper: PMC8589663
Source: Rummagene, which extracts columns of genes from supplementary tables. Genes are given as human symbols even where the study used another organism, and not in the table's order.

Column: 41380_2020_997_MOESM5_ESM.docx-0-PDE
Caption: date, one phase I clinical trial has been reported for this compound (Supplementary Table **V**)  Supplementary Table V
Genes (5): PDE10A PDE4D PDE9A PDE4A PDE2A

Column: 41380_2020_997_MOESM1_ESM.docx-0-PDEs
Caption: GC catalyze the synthesis of cAMP and cGMP starting from ATP and GTP, respectively. **I**  Supplementary Table I
Genes (24): PDE8A PDE6A PDE8B PDE3A PDE6G PDE9A PDE4C PDE12 PDE4A PDE4D PDE2A PDE7B PDE5A PDE11A PDE4B PDE6B PDE1A PDE6D PDE7A PDE6C PDE3B PDE1B PDE1C PDE10A
